Paper: PMC11416947
Gene lists read by software from the paper's tables and supplementary files (Rummagene). Names were converted to human gene symbols, whatever the organism studied; row order is not kept.

Column: Table10.xlsx-Sheet1-Unnamed_3
Genes (73): ADA ARTN AXIN1 CCL13 CCL19 CCL2 CCL20 CCL23 CCL25 CCL28 CCL4 CCL7 CCL8 CD244 CD274 CD5 CD6 CDCP1 CX3CL1 CXCL1 CXCL10 CXCL11 CXCL5 CXCL6 CXCL9 DNER EIF4EBP1 FGF19 FGF21 FGF23 FGF5 FLT3 GDNF HGF IFNG IL10 IL10RA IL10RB IL12B IL13 IL17A IL17C IL18 IL1A IL2 IL20RA IL22RA1 IL2RB IL4 IL5 IL6 IL7 KITLG LIF LIFR MMP1 MMP10 NRTN NTF3 OSM S100A12 SIRT2 SLAMF1 STAMBP SULT1A1 TNF TNFRSF11B TNFRSF9 TNFSF10 TNFSF11 TNFSF12 TNFSF14 TSLP
